Gene lists read by software from the paper's tables and supplementary files (Rummagene). Names were converted to human gene symbols, whatever the organism studied; row order is not kept.

Genes (95): SLC26A5 EYA4 GATA3 EDN3 SNAI2 RDX TRMU PABPN1 FGFR3 GRXCR1 FGF3 MYO7A CHD7 CLDN14 STRC ECM1 PROK2 LHFPL5 MARVELD2 TMPRSS3 USH1G LOXHD1 TRIOBP PCDH15 USH1C POU4F3 GSDME COL11A2 COCH IL13 LRTOMT ACTG1 FOXI1 PJVK MYO3A HGF WFS1 WHRN HMX1 DIAPH1 HOXA2 MITF POU3F4 CDH23 MYH14 MYH9 GJB3 TPRN MYO1A PROKR2 ESRRB SOX10 TIMM8A SEC23A MYO6 SALL4 ALX3 EDNRB PAX3 CLRN1 TCOF1 DSPP OTOF CCDC50 GJB6 TMIE EYA1 FGFR1 KCNQ4 SLC17A8 USH2A SLC26A4 FLNA GRHL2 KCNQ1 FREM1 GJB2 ADGRV1 PRPS1 SALL1 FGF8 RPGR LAMA3 TECTA TMC1 OTOA KCNE1 KRT9 ESPN CRYM NF2 SIX5 HARS1 SIX1 MYO15A
Column: pone.0127879.s001.doc-0-Gene
Caption: along all exons, splice sites and immediate flanking intron sequences of 97 deafness genes (**S1 Table**)  Summary of the 97 targeted deafness genes.(DOC)  Click here for additional data file

Genes (17): TMIE ADGRV1 LOXHD1 MYO15A LRTOMT STRC TMC1 TRIOBP SALL1 FLNA COL11A2 MYO7A DIAPH1 OTOF PCDH15 TCOF1 CHD7
Column: pone.0127879.s002.doc-0-Gene
Caption: Candidate variants were summarized in Supplementary Information (**S2 Table**)  All variants identified by targeted NGS.(DOC)  Click here for additional data file

Paper: PMC4444116
